Source: Rummagene, which extracts columns of genes from supplementary tables. Genes are given as human symbols even where the study used another organism, and not in the table's order.

Genes (18): BUB3, CENPW, CINP, CKS2, ESCO2, KIF20B, LIG1, MCM4, NASP, RCC2, RUVBL1, SMC2, SON, SPIN1, TIPIN, UPF1, USP9X, WTAP
Column: v1.xml-Table_1-Gene_1

Genes (9): CCAR1, CCNE1, CDK1, CINP, DBF4, FBXO5, SMARCB1, SPC25, UHRF1
Column: v1.xml-Table_1-Gene_2

Genes (70): ANAPC11, ANAPC5, ANKLE2, ASPM, BIRC6, BUB3, CALM2, CCNB1, CCNB2, CCNF, CDC123, CDC26, CDC5L, CDK7, CENPW, CEP55, CETN3, CINP, CIT, CKS1B, CKS2, CLASP2, CSNK1A1, CSNK2A1, CSNK2A2, DYNC1LI1, ESCO2, HAUS8, HCFC1, HELLS, INO80, KIF20B, KIF2A, LIG1, MAPK1, MCM4, MCM7, MCMBP, NAE1, NASP, PCNP, PDCD6IP, PIM3, PRC1, PSRC1, PTP4A1, RAB11B, RAD21, RAN, RCC2, RHNO1, RIF1, RUVBL1, SGO1, SGO2, SMC2, SMC3, SMC4, SON, SPIN1, TAF1, TERF1, TET2, TIPIN, UPF1, USP16, USP22, USP9X, WAPL, WTAP
Column: lqag102_supplemental_file.pdf-5-Assoc_gene_1

Genes (27): BIRC5, BRCA1, CALM1, CALM3, CCAR1, CCNE1, CCNG1, CDK1, CDK4, CENPV, CINP, DBF4, ERH, FAM32A, FBXO5, MCTS1, PPP1CB, PPP1CC, RACK1, RHOA, RPS6KB1, SMARCB1, SPC25, TEX14, UBE2C, UBE2I, UHRF1
Column: lqag102_supplemental_file.pdf-5-Assoc_gene_2

Genes (93): AHCTF1, ANAPC5, ARHGEF2, BIRC5, BIRC6, BRD7, BUB3, CACUL1, CALM1, CALM2, CALM3, CCAR1, CCNB1, CCNB2, CCNF, CCNG1, CDC5L, CDCA2, CDK1, CDK4, CDKN1A, CENPV, CETN3, CHMP3, CKAP5, CKS1B, CKS2, CLSPN, CSNK1A1, CSNK2A1, CSNK2A2, DYNC1LI1, ERH, ESCO2, FAM32A, FANCI, FYRD1, GMNN, HELLS, KIF2C, LIG1, MAD2L1, MAEA, MAPK1, MCM3, MCM4, MCM5, MCM7, MCMBP, MELK, MIS18BP1, MSH2, NAE1, NASP, NSMCE2, NUDC, PCNP, PIN1, PPP1CB, PSRC1, PTP4A1, RAB11B, RABGAP1, RACK1, RAD21, RALB, RAN, RHOA, RIF1, RPS6KB1, RUVBL1, SMC2, SMC3, SMC4, SON, SPC25, SPIN1, SYCE2, TET2, TIMELESS, TIPIN, TP53, UBE2C, UBE2I, UHRF1, UPF1, USP2, USP22, USP9X, VRK1, WAPL, WTAP, ZWINT
Column: lqag102_supplemental_file.pdf-6-Assoc_gene_1

Genes (72): ANAPC11, ANAPC13, ANLN, ARL8B, ASPM, BCCIP, BIRC6, BUB3, CALM2, CASP8AP2, CCNB1, CCNF, CDC5L, CDK11B, CETN3, CHMP3, CINP, CKAP5, CKS1B, CKS2, CLASP2, CSNK1A1, CSNK2A1, DYNC1LI1, ECT2, EP300, ESCO2, H2AX, HCFC1, HELLS, KIF20B, KLHL9, KNL1, LIG1, MAD2L1, MAEA, MAPK1, MCM3, MCM4, MCM7, MIS18BP1, NASP, NCAPD2, NUP37, NUSAP1, PCNP, PDCD6IP, PRC1, PSRC1, PTP4A1, RAB11B, RAD21, RAN, RCC2, RIF1, RUVBL1, SMC1A, SMC2, SMC3, SMC4, SON, SPIN1, TERF1, TET2, TICRR, TIPIN, TP53, TPX2, USP37, USP9X, WAPL, WTAP
Column: lqag102_supplemental_file.pdf-7-Assoc_gene_1

Genes (25): BIRC5, CALM1, CALM3, CCAR1, CCNG1, CCNT1, CDK4, CINP, ERH, FBXO5, FYRD1, GMNN, MCM5, PPP1CB, PPP1CC, RAB11A, RACK1, RAD50, RHOA, SPC25, UBE2C, UBE2I, UHRF1, VPS4B, VRK1
Column: lqag102_supplemental_file.pdf-7-Assoc_gene_2

Genes (26): CALM2, CCNB2, CDK4, CDKN1A, CKS1B, CKS2, CSNK1A1, DYNC1LI1, ERH, MCM4, NAE1, NASP, PCNP, PTP4A1, RACK1, RAN, RIF1, SMC2, SON, TIMELESS, TIPIN, UBE2I, UHRF1, USP22, WAPL, WTAP
Column: lqag102_supplemental_file.pdf-8-Assoc_gene_1

Genes (29): ANAPC5, CALM1, CALM2, CCNG1, CENPV, CETN3, CKS1B, CKS2, CSNK1A1, DYNC1LI1, ERH, GMNN, HELLS, NASP, PTP4A1, RACK1, RAN, RHOA, RIF1, SMARCB1, SMC2, SON, SPIN1, TIPIN, UBE2I, UHRF1, USP22, WTAP, ZWINT
Column: lqag102_supplemental_file.pdf-8-Assoc_gene_2

Genes (23): ANLN, ARL8B, BUB3, CALM2, CCNB1, CDK1, CKAP2, CKS2, NASP, NUSAP1, PCNP, PRC1, PSRC1, RAB11B, RIF1, SMC2, SMC4, SON, SPIN1, TET2, TIPIN, TPX2, WTAP
Column: lqag102_supplemental_file.pdf-9-Assoc_gene_1

Genes (27): CALM1, CALM2, CCNB1, CDC5L, CDCA3, CDK1, CKAP2, CKAP5, CKS1B, CKS2, HELLS, KIF20B, NASP, NUSAP1, PPP1CB, PRC1, RIF1, SMC2, SMC4, SON, SPIN1, TET2, TIPIN, TPX2, UBE2C, UHRF1, WTAP
Column: lqag102_supplemental_file.pdf-9-Assoc_gene_2

Genes (30): ANAPC13, CACUL1, CALM2, CCNB1, CCNG1, CENPT, CKS1B, CKS2, CSNK1A1, DYNC1LI1, FYRD1, GMNN, MAEA, MCM3, MSH2, NASP, OIP5, PCNP, PSRC1, RACK1, RAN, RHOA, RIF1, SMC2, SMC4, TIPIN, TP53, UHRF1, WAPL, WTAP
Column: lqag102_supplemental_file.pdf-10-Assoc_gene_1

Genes (31): ANAPC13, BIRC5, CALM1, CALM2, CCNG1, CDK4, CENPT, CKS1B, CSNK1A1, DYNC1LI1, ERH, FYRD1, GMNN, KIF20B, MSH2, NASP, PKN2, RAB11A, RACK1, RAD50, RAN, RHOA, RIF1, SMC2, SPC25, TIPIN, TP53, UBE2C, UHRF1, WTAP, ZWILCH
Column: lqag102_supplemental_file.pdf-10-Assoc_gene_2

Paper: PMC13542730
